Gene lists read by software from the paper's tables and supplementary files (Rummagene). Names were converted to human gene symbols, whatever the organism studied; row order is not kept.

Genes (9): GAPDH IL1R1 IL1RAP IL6 IL6R MMP13 MMP9 TNFRSF1A TNFRSF1B
Column: 10753_2020_Article_1178.nxml--Primer_name
Caption: FLSs were plated in 24-well plates and cultured in the presence of insulin (0, **1**)  Primers used for real-time polymerase chain reactionGAPDHIL-1βIL-6TNFαMMP-9MMP-13IL1R1IL1R3IL6RGP130TNFR1TNFR2

Paper: PMC7280329
